Paper: PMC5470715
Source: Rummagene, which extracts columns of genes from supplementary tables. Genes are given as human symbols even where the study used another organism, and not in the table's order.

Column: pgen.1006782.s011.xlsx-S5_Vert_Gene_Overlaps-Dropseq_Retinal_Cells
Caption: among these three cell populations, including Sox2, Hes1, Cdkn1(p27Kip), Glul(GS), and Rlbp1(CRALBP1) (Fig 4D, **S5 Table**)  (Related to Fig 4): Gene sets used for analysis between Drosophila and murine cell types.Gene sets from murine retinal and forebrain neural cell types [106,181] used for overlap analysis with genes enriched in Drosophila cone cells and photoreceptors. Genes highlighted in green represent genes whose fly orthologs are enriched in Drosophila CCs, while those highlighted in blue represent those with fly orthologs enriched in PRs.(XLSX)  Click here for additional data file
Genes (100): ADARB1 ADRA2A ANK2 ANKRD29 APP APPL2 ATP1B1 ATP6V1A BLTP3B CACNG3 CALB1 CDH4 COL27A1 COX5A CTNNA2 CTTNBP2 DNER DST ELAVL3 EMC9 FAIM2 GNAI1 GNAS GNG2 HSP90AB1 HYCC1 ITGB5 KIF3A KLF13 LHX1 LIMA1 LMO1 LMO4 LRP11 LSAMP MAB21L2 MEGF11 MOCS2 MPC1 MSI2 MYO6 NAV1 NDN NDRG1 NDRG4 NEBL NEFH NEFL NEFM ONECUT1 ONECUT2 OSBPL1A PACSIN1 PCBD1 PCSK6 PFKFB3 PIK3R3 PLCB4 PROX1 PTPRO RABEP1 RBFOX2 RCAN2 RCN2 REEP5 RGS3 RTN1 SCD5 SGK1 SLC12A2 SLC24A2 SLC4A3 SMARCA4 SNAP25 SNRPN SOWAHA SPARCL1 SPOCK3 STMN2 STMN3 SYT11 SYT2 TAGLN3 TFAP2B THRSP TKT TMEM132A TMOD1 TMX4 TNR TPM1 TPM3 TSPAN3 TUBA1A TUBB2A UCHL1 UTRN WNK4 YWHAG ZEB2

Column: pgen.1006782.s011.xlsx-S5_Vert_Gene_Overlaps-Unnamed_2
Genes (342): ADARB1 ADARB2 ADCY2 AGAP1 ALDOC ANK3 APBA1 APC APP ARHGAP20 ARHGEF9 ARL4C ASAP1 ATL1 ATP1A1 ATP1B1 ATP2B1 ATP2B2 ATP2B4 ATP5IF1 ATP6V1D ATRNL1 BASP1 BHLHE22 CACNB4 CACNG2 CACNG3 CACNG4 CALB1 CALB2 CALM1 CALM2 CALM3 CAMK2A CAPZA2 CBLN2 CBLN4 CBX6 CD200 CDH4 CDK14 CDK5R1 CERS5 CHAT CHD3 CHD5 CHN1 CHN2 CHRNA6 CHRNB3 CLMN CMTM8 CNTN1 CNTNAP2 COL23A1 COL6A1 CPLX1 CPLX2 CRHR2 CTNND2 CTSL CTTNBP2 CYB5R3 CYFIP2 CYGB CYRIB DAAM1 DAPK1 DCLK1 DDAH1 DIRAS2 DLGAP1 DNER DNM3 DPP6 DPYSL2 DPYSL4 DSTN DTNB DTNBP1 DUSP26 DYNC1I1 EBF1 ECE1 EDIL3 EEF1E1 ELAVL2 ELAVL3 ELAVL4 ELMO1 ELMOD1 ELOVL6 EMB ENO2 EPHA5 ESPN ESRRG FABP3 FAIM2 FBXO32 FEZ1 FGF12 FGF14 FILIP1L FLRT3 FRMD5 FRRS1L FSCN1 FSTL5 FUT9 GABBR2 GABRA1 GABRA2 GABRA3 GABRA4 GABRB3 GABRD GABRG2 GAD1 GAD2 GALNT15 GBX2 GNAO1 GNAS GNG2 GNG3 GNG7 GPM6A GPRASP1 GRIA2 GRIA3 GRIA4 GRIN2B GRM1 GSTO1 GUCY1A1 HECW1 HLF HMGCS1 HPCA HPCAL1 HS6ST2 HSD17B12 HSP90AB1 ID4 IGFBP7 INPP4B INPP5F ISL1 ITM2C KCNA1 KCNA6 KCNAB1 KCNC1 KCNIP1 KCNIP4 KCTD12 KIF3A KIF5A KIF5C KIFAP3 KLC1 L1CAM LDHB LHFPL2 LHX9 LIN7A LMO4 LOXL2 LPL LRP8 LRRN3 LRRTM1 LSAMP MAF MAGI3 MAP1A MAPK10 MAPT MED12L MEGF11 MEIS2 MFSD6 MXRA7 MYH10 MYO1B MYT1L NALF1 NAP1L5 NAV1 NCAM2 NCDN NDN NDRG4 NEFH NEFL NEFM NELL2 NETO2 NHLH2 NPTN NPTX2 NR4A2 NRCAM NRXN1 NRXN2 NRXN3 NUDT4 OLFM1 OLFM3 OSBPL1A OXR1 PAK3 PAX6 PBX1 PCSK2 PDCD4 PDE4B PGM2L1 PHACTR3 PLCB1 PLS3 POU4F1 PPFIBP1 PPM1L PPP2R2C PRAF2 PRKACB PRKAR1B PRKAR2B PRKCB PRKCE PRMT8 PRUNE2 PSD3 PTPRD PTPRK RAB3C RAB6A RAB6B RASAL2 RBFOX1 RBFOX2 RBPMS RBPMS2 REEP5 RGS4 RGS7BP RGS8 RIMS1 RIT2 RND3 RNF220 ROBO2 RPH3A RPS6KA4 RTN1 RTN3 RUNX1T1 RYR2 SCN1A SCN2A SCN3A SEMA6A SERINC1 SERPINE2 SERPINI1 SFXN1 SH3BP5 SIX3 SIX6 SLC17A6 SLC22A17 SLC32A1 SLC4A10 SLC5A7 SLC6A1 SLC6A11 SLIT2 SNRPN SOX2 SOX4 SOX5 SPARCL1 SPOCK2 SPOCK3 STK32B STMN1 STMN2 STMN3 STMN4 STXBP5 STXBP6 SULT4A1 SV2A SYN2 SYNGR3 SYT1 SYT11 SYT4 SYT6 SYT7 TAC1 TAGLN3 TBX3 TENM1 TENM2 TENM4 TFAP2A TFAP2B TFAP2C TGFB3 TKT TMOD2 TMX4 TNC TPBG TPM1 TPPP TPPP3 TSC22D1 TSHZ1 TTC3 TTLL7 TUBA1A TUBB2A TUBB3 TXN UBASH3B UCHL1 UNC5D UTRN VPS41 VSNL1 WDR1 YWHAB YWHAG YWHAH YWHAQ ZEB2 ZFHX3 ZMAT4

Column: pgen.1006782.s011.xlsx-S5_Vert_Gene_Overlaps-Unnamed_4
Genes (226): ABAT ADARB1 ALDOC ANK3 ANKS1B APC APP AQP6 ARHGAP20 ASPH ATP1B1 ATP2B1 ATP5IF1 BASP1 BNIP3 CABP1 CACNG3 CACNG4 CADM3 CALB1 CALB2 CALM1 CALM2 CAMK2A CBFA2T3 CBLN1 CBLN2 CDC7 CDH22 CDK14 CFL1 CHN2 CNKSR2 CNTN6 COL12A1 COL23A1 CRABP1 CRMP1 CTNNA2 CYGB CYRIA DAB1 DLG2 DLGAP1 DNER DNM3 DPP6 DTNBP1 DYNC1I1 EBF1 EBF3 EFR3A EIF1B ELAVL3 ELAVL4 FBXW7 FGF1 FGF10 FILIP1L FNBP1L FRMD5 FRRS1L FSTL5 FUT9 GABRA1 GABRA2 GABRA3 GABRB2 GABRG2 GAD1 GAD2 GNAL GNAS GNG2 GNG3 GPHN GPM6A GPRASP1 GRIA1 GRIA2 GRIA3 GRIA4 GRIK2 GRM1 GRM5 GUCY1A1 GUCY1B1 HAP1 HLF HMGCS1 HOMER2 HPCA HPGD HS6ST2 HSD17B12 HSP90AB1 ID4 IGF1 ISOC1 ITM2B ITM2C KCND3 KCNIP1 KCNMA1 KCTD8 KIF5C KIT LAMP5 LDHB LGR5 LHX9 LIN7A LMO4 LNX1 LRRN3 LRRTM1 LSAMP MAPT NAP1L5 NAV1 NCALD NCKAP5 NDN NDRG4 NDUFC2 NFIA NFIB NFIX NHLH2 NR1I4 NR2F2 NR4A2 NRXN1 NRXN2 NRXN3 OLFM1 OPCML OSBPL1A PAK3 PAK5 PAM PAX6 PBX1 PDE1C PDGFRA PGM2L1 PGRMC1 PHACTR3 PIK3R3 PIP4K2A POU3F3 PRDM13 PRKAR1A PRKCB PRKCE PROX1 PTPRD PTPRF PTPRS QDPR RAB3C RBFOX1 RBFOX2 RCAN2 RGS17 RGS8 RIT2 RPH3A RTN1 RUNX1T1 RYR2 SCN1A SEMA3A SEMA4G SERP2 SERPINE2 SH3BGRL SIX3 SIX6 SLC17A8 SLC24A2 SLC32A1 SLC6A1 SLC6A5 SLC6A9 SNRPN SOBP SPARCL1 SPOCK3 STAC2 STMN2 STMN3 STMN4 SULF2 SV2A SYN2 SYT1 SYT10 SYT11 SYT4 SYT7 TAGLN3 TBX3 TCF4 TENM1 TFAP2A TFAP2B TFAP2C TKT TMEM132A TMEM179 TMX4 TPI1 TRIM9 TSHZ1 TSPAN7 TTC3 TUBB2A UBASH3B UCHL1 VAMP4 VSNL1 WDR1 YWHAG YWHAH ZEB2

Column: pgen.1006782.s011.xlsx-S5_Vert_Gene_Overlaps-Unnamed_6
Genes (28): AIPL1 ARR3 CCDC136 CNGA1 CNGB1 GNAT1 GNAT2 GNB1 GNB3 GNGT1 GNGT2 GUCA1B NR2E3 NRL OPN1MW OPN1SW PDC PRPH2 RCVRN RDH12 RHO ROM1 RS1 SAG SLC24A1 TLCD3B TULP1 UNC119

Column: pgen.1006782.s011.xlsx-S5_Vert_Gene_Overlaps-Unnamed_8
Genes (114): ABLIM1 ADAM12 ADCY2 ANK3 APLP2 APP ASIC3 ATP2B1 B3GALT2 BHLHE23 CABP2 CABP5 CACNA2D3 CADPS CALM1 CAMK2B CAMSAP2 CASP7 CCDC136 CDH11 CDH8 CDH9 CHRNA6 CLTB CNTN1 CNTN4 CNTNAP2 DNAJA1 EPHA7 FRMD3 FSCN1 GABRA1 GABRB3 GABRG2 GABRR1 GABRR2 GLRA1 GLS GNAO1 GNB3 GNG13 GPR179 GRIA2 GRIK1 GSG1 GUCY1A1 GUCY1B1 HLF HS3ST4 IFT20 IGF1 ISL1 ITM2C KCNG4 KCNMA1 LHX4 LIN7A LMO4 LRTM1 MACF1 MAP4 MAP6 MEIS2 MYO5A NAP1L5 NDNF NETO1 NFIA NME1 NRXN3 PDE1A PFKP PGM2L1 PLCB4 PPP3CA PRDM8 PRKCA PROX1 PTPRD PTPRZ1 QPCT RAB3C REV3L RIT2 RPA1 RRBP1 SAMSN1 SCGN SEBOX SH3BGRL SLC12A5 SLC4A10 SLIT2 SLITRK6 SOX4 ST18 STRIP2 SULF2 SYT4 TACR3 TCF4 TGFB2 TNNT1 TPI1 TRPM1 TTYH1 TUBB2A UNC13C VIPR2 VSX1 VSX2 WLS ZBTB20 ZFHX4

Column: pgen.1006782.s011.xlsx-S5_Vert_Gene_Overlaps-Unnamed_10
Genes (84): ACSL3 ALDOC AQP4 ATP1A1 ATP1B3 BSG CACNG4 CCN1 CD63 CD81 CD9 CDH2 CDKN1B CNN3 COL23A1 COL9A1 COX4I2 CP CROT CRYAB CRYM CTSL DAPL1 DBI DDR1 DUSP1 EGR1 ENO1 ESPN FLT1 FOS GLUL GNAI2 GPM6A GPM6B GPR37 HES1 HTRA1 ID1 ID2 ID3 ITM2B JUN JUND KCNJ10 KDR LAPTM4A MFGE8 NDRG2 NR1I4 NUDT4 PAK3 PAX6 PLPP3 PRDX1 PRDX6 RCN2 RDH10 RLBP1 RTN3 RTN4 SAT1 SBSPON SCD5 SLC16A1 SLC1A3 SLMAP SOX2 SOX9 SPARC SPON1 TCF4 TGFB2 TIMP2 TIMP3 TRPM3 TSC22D4 TSPAN3 TTYH1 UTP14C VCAM1 VEGFA WIPI1 ZFP36L1

Column: pgen.1006782.s011.xlsx-S5_Vert_Gene_Overlaps-Unnamed_12
Genes (95): ABHD4 ADD3 AGT ALDOC ANXA5 AP1S2 APP APPL2 ATP1A1 ATP1A2 BCAN BSG BTBD3 CCN2 CD36 CD63 CD81 CD9 CDH2 CLEC18A CMTM5 CNN3 CNTN1 CNTNAP2 CP CRIM1 CRIP1 CRYAB CTSD CTSL DAD1 DBI DDAH1 EPAS1 GLUL GNAS GPM6B GPX8 HES1 ID2 ID3 ID4 IGF2 ITGB1 ITM2B JUN LAMP1 LAMP2 LAPTM4A LCAT LMAN1 LRPAP1 LSAMP MAP4K4 MGST1 MMD2 MYO6 NDRG2 NFIA NFIB NPC2 PAK3 PAM PAX8 PDGFRA PDLIM3 PLPP3 PMP22 PRDX6 PSAP QKI RCN1 RGS5 SCD5 SERPINH1 SIX3 SLC1A3 SLC30A10 SLC4A4 SLC6A11 SNED1 SORBS2 SOX2 SOX9 SPARC SPARCL1 SPON1 SYT11 TES TGFB2 TIMP3 TMEM47 TRPM3 TSC22D4 TSPAN3
